Paper: PMC9767930 (part 2 of 6)
Source: Rummagene, which extracts columns of genes from supplementary tables. Genes are given as human symbols even where the study used another organism, and not in the table's order.

Column: 41398_2022_2279_MOESM2_ESM.xlsx-CBO_D100vs50-Unnamed_2
Caption: Supplementary table 1
Genes (2455): ABCA13, ABCA2, ABCA3, ABCA8, ABCB8, ABCC2, ABCD2, ABCG1, ABCG4, ABHD12B, ABHD14A-ACY1, ABHD17A, ABHD2, ABHD6, ABHD8, ABLIM3, ABR, ABRAXAS1, ABTB1, ACAN, ACAP3, ACCS, ACKR1, ACSF2, ACSL6, ACSM2B, ACTA1, ACTA2, ACTL6A, ACTN2, ACTR2, ACTR3C, ACVR2B, ADA2, ADAM11, ADAM12, ADAM15, ADAM8, ADAMTS10, ADAMTS12, ADAMTS15, ADAMTS20, ADAMTS3, ADAMTS5, ADAT3, ADCK2, ADCY1, ADCY2, ADCY3, ADCY5, ADCY8, ADCYAP1R1, ADGB, ADGRB1, ADGRB2, ADGRG1, ADGRG5, ADGRL1, ADGRL2, ADGRL4, ADH4, ADM, ADORA1, ADPRH, ADRA1B, ADRA2A, ADRA2C, ADRB2, AFF2, AFF3, AGAP2, AGPAT3, AGRN, AGT, AGXT, AHNAK, AHRR, AIF1, AJM1, AJUBA, AK4, AK5, AKAP14, AKNAD1, AKR1C3, AKR1E2, ALDH1A2, ALDOA, ALDOC, ALG10B, ALG1L2, ALPL, AMDHD1, AMDHD2, AMER2, AMH, AMIGO3, AMPD3, ANAPC2, ANGPT1, ANKFN1, ANKRD13B, ANKRD18B, ANKRD23, ANKRD29, ANKRD30B, ANKRD33, ANKRD36C, ANKRD37, ANKRD44, ANKS1B, ANO2, ANO4, ANO8, ANO9, ANP32B, ANP32E, ANPEP, ANTKMT, ANXA2, ANXA2R, ANXA3, ANXA6, ANXA8L1, AP1G2, AP1M2, AP3B1, AP5B1, AP5Z1, APBA1, APC2, APELA, APOB, APOBEC3A, APOBEC3B, APOBEC3C, APOBEC3F, APOC1, APOE, AQP3, AQP4, AQP7, ARAP2, AREG, ARFGEF3, ARHGAP20, ARHGAP22, ARHGAP23, ARHGAP25, ARHGAP31, ARHGAP33, ARHGAP44, ARHGAP45, ARHGDIG, ARHGEF19, ARHGEF3, ARHGEF35, ARHGEF37, ARHGEF4, ARHGEF5, ARHGEF6, ARID3B, ARL4A, ARL5B, ARPP21, ARRB1, ARRDC1, ARRDC2, ARSA, ART5, ARVCF, ASIC1, ASIC2, ASIC3, ASPNAT, ASTN1, ASTN2, ATIC, ATP13A2, ATP1A2, ATP2B2, ATP2B3, ATP2C2, ATP5MC2, ATP8A2, ATXN3, AZU1, B3GALT1, B3GALT2, B3GAT1, B3GAT2, B3GNT2, B3GNT4, B3GNT9, B4GALNT1, B4GALNT3, B4GALNT4, BAALC, BAIAP3, BARD1, BBOX1, BCAN, BCAT1, BCL11A, BCL11B, BCL2L12, BCL3, BCL6, BCL6B, BCL9L, BDKRB2, BEGAIN, BEND6, BGLAP, BHLHE22, BHLHE40, BICDL1, BIRC5, BLCAP, BLK, BLM, BMAL1, BMF, BMP5, BMPR1B, BNC2, BNIP3, BNIP3L, BOK, BORA, BRAT1, BRCA1, BRCA2, BRF1, BRINP2, BRINP3, BRIP1, BRME1, BRSK1, BTG1, BTN3A1, BUB1B-PAK6, C11orf65, C11orf87, C11orf96, C12orf56, C13orf42, C14orf39, C15orf62, C16orf86, C1D, C1QL2, C1QL3, C1QTNF3, C1QTNF5, C1orf115, C1orf116, C1orf167, C1orf210, C1orf216, C20orf204, C20orf96, C21orf91, C2CD2L, C2CD4C, C2orf72, C3, C3orf52, C3orf70, C4orf50, C6orf132, C6orf52, C8orf34, CA12, CA9, CABCOCO1, CABP7, CACNA1B, CACNA1C, CACNA1D, CACNA1E, CACNA1F, CACNA1G, CACNA1I, CACNA2D1, CACNA2D3, CACNG3, CACNG5, CACNG6, CADM3, CALB2, CALCA, CALCB, CALN1, CALY, CAMK1D, CAMK2A, CAMK2B, CAMK2G, CAMK4, CAMKV, CAMSAP3, CAMTA2, CAPG, CAPN1, CAPN10, CAPN11, CAPN13, CAPN14, CAPRIN2, CARD10, CARD11, CARMIL1, CARMIL2, CARMIL3, CARNS1, CASKIN1, CASP14, CASP4, CASQ1, CATSPERE, CBLC, CBS, CBX6, CC2D1A, CCDC136, CCDC138, CCDC152, CCDC154, CCDC160, CCDC188, CCDC200, CCDC24, CCDC3, CCDC33, CCDC74B, CCDC78, CCDC85A, CCDC85B, CCDC88B, CCDC88C, CCKBR, CCN1, CCN2, CCNA2, CCNB1, CCNB1IP1, CCNB2, CCND1, CCNG1, CCNI2, CCNJ, CCSAP, CCT6B, CD163, CD164L2, CD22, CD300E, CD40, CD44, CD79B, CD82, CD83, CDC14A, CDC20, CDC25A, CDC25C, CDC42EP3, CDCA8, CDH13, CDH20, CDH22, CDH4, CDH7, CDHR3, CDHR4, CDHR5, CDK10, CDK20, CDK3, CDK5R1, CDKL2, CDKN1C, CDKN2C, CDS1, CEBPD, CELF2, CELF4, CELF5, CELF6, CELSR1, CEMIP, CEMIP2, CEND1, CENPB, CENPK, CENPM, CEP170B, CES4A, CFAP100, CFAP20DC, CFAP300, CFAP410, CFAP57, CFAP74, CFAP90, CFAP92, CFAP95, CFB, CFC1, CGREF1, CHD3, CHD5, CHDH, CHEK2, CHGA, CHL1, CHP2, CHPF, CHRDL1, CHRM1, CHRM2, CHRM3, CHRM5, CHRNA5, CHST1, CHST2, CHST7, CHSY3, CHTF18, CIC, CIMAP1B, CIMIP2A, CKM, CKMT1A, CKMT1B, CKS1B, CKS2, CLCN4, CLCN7, CLCNKB, CLDN12, CLDN3, CLDN4, CLDN7, CLEC2B, CLEC2L, CLEC4E, CLIC5, CLIP2, CLMP, CLTRN, CLU, CLUH, CLVS1, CMTM6, CMTM7, CMTM8, CNN1, CNPY1, CNR1, CNTN1, CNTN3, CNTNAP2, CNTNAP4, COBL, COL11A1, COL11A2, COL12A1, COL16A1, COL17A1, COL24A1, COL25A1, COL2A1, COL4A6, COL7A1, COL8A2, COL9A3, COLGALT2, COMTD1, CORIN, CORO1A, CORO2B, CORO6, COXFA4L2, CPA4, CPAMD8, CPE, CPLX1, CPNE4, CPNE5, CPNE6, CPNE7, CPS1, CPTP, CR1, CRABP1, CRABP2, CRB2, CREB3L4, CREB5, CREG2, CRH, CRHR1, CRHR2, CRIP3, CRLF1, CRTC1, CRYAB, CRYBG2, CRYBG3, CRYM, CSAD, CSDC2, CSF1, CSF3R, CSGALNACT1, CSMD2, CSMD3, CSPG5, CTIF, CTNNA2, CTNNAL1, CTNND2, CTTNBP2, CTXN3, CUEDC1, CUZD1, CXCL5, CXCR2, CXCR4, CXXC4, CYB561, CYBRD1, CYP11A1, CYP1A1, CYP27C1, CYP2B6, CYP2D6, CYP2S1, CYP39A1, CYP4X1, CYRIA, CYS1, CYSLTR2, CYYR1, D2HGDH, DAB2, DACH1, DACH2, DACT1, DAGLA, DBX1, DBX2, DCBLD2, DCDC2B, DCHS1, DCLK2, DCLK3, DCT, DDAH1, DDC, DDIT4, DDN, DDO, DDR2, DECR2, DEGS2, DENND6B, DEPDC1B, DEPDC4, DEPP1, DEPTOR, DGAT1, DGCR6, DGKQ, DGKZ, DIO3, DIPK1C, DIRAS1, DIRAS2, DISP2, DISP3, DKK3, DLG2, DLGAP1, DLGAP2, DLGAP5, DLK2, DLX1, DMPK, DMRTA1, DMRTA2, DNAJC25-GNG10, DNASE1L2, DNASE2, DNMT3B, DOC2B, DOCK2, DOCK3, DOCK9, DOHH, DOK4, DOK6, DPEP1, DPP4, DPP7, DPPA2, DPPA4, DRC11, DRP2, DSC2, DSC3, DSCAM, DSCAML1, DSP, DTL, DTX1, DUOX2, DUSP2, DUSP23, DUSP26, DUSP8, DVL1, DYNC1I1, E4F1, EBF1, EBF4, EDN1, EEF1A1, EEPD1, EFNA4, EFNB2, EGF, EGFL7, EGFR, EGLN3, EGR1, EGR3, EHBP1L1, EIF1, EIF1B, EIF3E, ELF4, ELFN2, ELMOD1, EMB, EME2, EML5, EMP1, EMX1, EMX2, EN1, EN2, ENC1, ENG, ENHO, ENO1, ENPEP, ENPP1, ENPP2, ENTPD3, ENTREP1, ENTREP2, EOMES, EPAS1, EPB41, EPB41L3, EPB41L4A, EPCIP, EPDR1, EPHA10, EPHA5, EPHA6, EPHA8, EPHX1, ERG, ERH, ESRP1, ESRRA, ETS1, ETV1, ETV5, EVA1A, EVA1C, EVC, EVI5L, EXD3, EXOC3L1, EYA1, EYA2, EZR, F2RL1, F3, F5, FAAH, FAAP100, FABP7, FADS3, FAIM2, FAM107A, FAM110B, FAM110C, FAM124A, FAM124B, FAM131C, FAM149A, FAM153A, FAM162A, FAM163B, FAM171A2, FAM171B, FAM181B, FAM184B, FAM227B, FAM43B, FAM78B, FAM90A1, FANCB, FBL, FBLL1, FBLN5, FBN2, FBN3, FBXL15, FBXL16, FBXL6, FBXO32, FBXO41, FBXO44, FBXW5, FCN1, FES, FEZF2, FGF1, FGF10, FGF12, FGF17, FGF19, FGFBP3, FGFR4, FGGY, FHIP2B, FHL5, FIBCD1, FIBIN, FIGNL2, FJX1, FKBP5, FLI1, FLRT2, FLT1, FMNL1, FNDC10, FNDC4, FOLH1, FOSL1, FOXA2, FOXA3, FOXB1, FOXD2, FOXD3, FOXG1, FOXO6, FRMD3, FRMPD2, FRMPD4, FRRS1, FRZB, FSCN2, FST, FURIN, FUT9, FXYD1, FXYD2, FXYD5, FXYD6, FZD2, FZD5, FZD8, FZD9, G3BP1, GAB3, GABBR1, GABBR2, GABRA1, GABRA3, GABRA4, GABRA5, GABRB1, GABRB2, GABRG1, GABRG3, GABRP, GAD1, GAD2, GAL3ST3, GAL3ST4, GALNT14, GALNT15, GALNT17, GALNT7, GALNT8, GALNTL6, GAPDH, GAREM1, GARNL3, GAS2L1, GAS6, GAS7, GATA2, GATA3, GBE1, GBP2, GBP4, GCSAM, GDF1, GDF15, GDF3, GDI2, GDPD2, GDPD5, GFOD1, GGT5, GINS1, GIT1, GJA5, GJC2, GJD2, GLI1, GLI4, GLIPR2, GLIS3, GLP1R, GLRB, GLTPD2, GMNN, GNA11, GNAO1, GNAZ, GNG5, GNMT, GOLGA6A, GOLGA6D, GOLGA6L1, GOLGA6L2, GOLGA6L22, GOLGA6L7, GOLGA7B, GOLGA8B, GP1BB, GPC1, GPC3, GPD1L, GPER1, GPR12, GPR156, GPR158, GPR17, GPR21, GPR22, GPR26, GPR27, GPR37, GPR39, GPR61, GPR78, GPR88, GPRC5A, GPRIN1, GPSM1, GPT, GPX8, GRAMD1B, GRB14, GRB7, GREB1, GREB1L, GREM2, GRHL2, GRIA1, GRIA2, GRIA3, GRID1, GRID2, GRID2IP, GRIK1, GRIK2, GRIK3, GRIK5, GRIN1, GRIN2B, GRIP2, GRM1, GRM3, GRM5, GSKIP, GSTT2B, GUCY1A1, GUCY1A2, GUCY2C, GYPC, H1-2, H1-4, H1-5, H1-6, H2AC11, H2AC12, H2AC13, H2AC14, H2AC15, H2AC17, H2AC18, H2AC20, H2AC4, H2AC6, H2AC7, H2AC8, H2AZ1, H2BC11, H2BC12, H2BC12L, H2BC17, H2BC18, H2BC21, H2BC3, H2BC5, H2BC9, H3-3A, H3C1, H3C10, H3C11, H3C12, H3C14, H3C15, H3C2, H3C3, H3C6, H3C7, H3C8, H4C1, H4C11, H4C13, H4C14, H4C2, H4C3, H4C4, H4C5, H4C8, H4C9, HAGHL, HAPLN2, HAPLN4, HAS1, HAUS1, HBEGF, HCN2, HCN3, HCRTR1, HDAC10, HDC, HEBP1, HECW1, HELLS, HEPACAM, HES3, HES5, HES7, HEYL, HFM1, HGFAC, HHIP, HHIPL1, HHLA1, HHLA2, HIC2, HID1, HILPDA, HIP1R, HIVEP2, HIVEP3, HK2, HKDC1, HLA-B, HLA-DMB, HLA-DOA, HLA-DPB1, HLA-DRB1, HLA-F, HLA-G, HLF, HMGA2, HMGB2, HMMR, HNRNPA1, HNRNPH3, HOPX, HOXA2, HOXA3, HOXB13, HOXB2, HOXB3, HPCA, HPN, HPX, HRC, HRG, HRH1, HRH2, HS3ST3A1, HS3ST3B1, HS6ST3, HSD17B14, HSF4, HSPB3, HTATIP2, HTR2A, HTR2C, HTR3A, HTR5A, HTRA1, HTRA3, ICAM5, ID1, ID3, IDH1, IDO1, IDUA, IFI44, IFI44L, IFIH1, IFIT1, IFIT2, IFIT3, IFITM10, IGDCC3, IGF2BP1, IGF2BP3, IGFALS, IGFBP2, IGFN1, IGSF11, IGSF21, IGSF3, IGSF8, IKBIP, IKBKE, IL11, IL11RA, IL12RB1, IL13RA2, IL1RAPL1, IL1RAPL2, IL32, IL33, IL34, IL4R, INAVA, INHBB, INHBE, INKA1, INMT, INPP5E, INSIG2, INSYN1, INSYN2A, IPCEF1, IQCE, IQCF3, IQCH, IQSEC2, IQSEC3, IRAK3, IRF6, IRF9, IRX3, IRX5, ISLR2, ITGA5, ITGB5, ITLN2, ITPK1, ITPKB, IZUMO4, JADE2, JADE3, JAG1, JAG2, JAKMIP1, JAKMIP3, JMJD7-PLA2G4B, JPH1, JPH3, JPH4, JPT2, KANK3, KAZN, KBTBD11, KCNA2, KCNA3, KCND3, KCNF1, KCNG1, KCNH3, KCNH7, KCNIP1, KCNIP2, KCNIP3, KCNJ3, KCNJ4, KCNJ9, KCNK12, KCNK3, KCNK4, KCNK5, KCNK9, KCNMB1, KCNN3, KCNQ3, KCNQ5, KCNS2, KCNS3, KCTD12, KCTD13, KCTD9, KDM3A, KDM7A, KDR, KHK, KIAA0040, KIAA0319, KIAA0513, KIAA1549L, KIAA1958, KIF12, KIF18A, KIF1A, KIF21B, KIF26A, KIF26B, KIF3B, KIF3C, KIFC2, KIFC3, KIRREL3, KLF10, KLF9, KLHL17, KLHL25, KLHL29, KLHL33, KLHL41, KLK10, KLK2, KLK4, KLK5, KLK7, KLRG1, KMO, KNDC1, KPNA2, KRABD5, KRT15, KRT17, KRT18, KRT19, KRT5, KRT6A, KRT7, KRT8, KRT81, KSR1, L1TD1, L3MBTL1, L3MBTL3, LACTB2, LAD1, LAIR1, LAMA1, LAMA3, LAMB3, LAMP5, LATS2, LBR, LCNL1, LDHA, LDHD, LDLRAD4, LECT2, LGALS3BP, LGR4, LGR5, LGR6, LHFPL2, LHFPL3, LHFPL4, LHX2, LHX5, LHX9, LILRB5, LIME1, LIN28A, LIN28B, LINGO3, LMF2, LMNTD2, LMO2, LMO3, LMO7, LMTK1, LMTK3, LNX1, LONRF2, LPAR1, LPAR6, LPCAT4, LPL, LRATD2, LRFN2, LRFN3, LRFN4, LRFN5, LRP1B, LRP3, LRP4, LRP8, LRRC10B, LRRC17, LRRC24, LRRC3B, LRRC45, LRRC4B, LRRC55, LRRC69, LRRC7, LRRC75A, LRRIQ3, LRRK1, LRRN1, LRRN2, LRRTM1, LRRTM3, LRTM2, LSMEM2, LST1, LTBP3, LTBR, LY6E, LY6H, LYNX1, LYPD6B, LYPLA1, LYSMD2, LZTS1, LZTS3, MAB21L1, MAB21L2, MACROD1, MACROD2, MAD2L1, MADCAM1, MAFK, MAGEA2, MAGOH, MAL2, MAMDC4, MAMLD1, MAN2A2, MAP1A, MAP1LC3B, MAP3K10, MAP3K21, MAP3K5, MAP4K2, MAPK11, MAPK8IP1, MAPK8IP3, MAPKBP1, MAPT, MASP1, MAST1, MAST2, MAT2B, MATCAP1, MATK, MATN2, MBLAC1, MBNL3, MC2R, MC4R, MCF2, MCF2L, MCM10, MCOLN2, MCRIP2, MCTP2, MCUB, MDGA1, MDGA2, ME1, MECOM, MEF2C, MEGF11, MEGF6, MEGF8, MEOX2, MESP1, MEST, MFAP3L, MFAP4, MFSD6, MGAT5B, MGLL, MIB2, MICAL2, MICALL2, MINAR1, MINAR2, MINK1, MIS18BP1, MKX, MLC1, MLIP, MMD2, MME, MMP17, MMP2, MMP23B, MMP24, MMRN1, MND1, MPP3, MPPED1, MPPED2, MPZL2, MROH1, MROH7, MRPL45, MS4A6A, MSR1, MSRA, MST1, MSTN, MT1E, MT1F, MT1G, MT1X, MT2A, MT3, MTFP1, MTSS1, MTSS2, MTTP, MTURN, MUC12, MUC16, MUC3A, MUC4, MUC5AC, MUC5B, MUC6, MUSTN1, MXRA5, MYADML2, MYBL1, MYBPH, MYCL, MYD88, MYH2, MYH7, MYL11, MYL12A, MYL5, MYL9, MYO1B, MYO5B, MYO7A, MYOCD, MYORG, MYPOP, MYRIP, MYT1L, MZT1, NACC2, NAGLU, NALCN, NAMPT, NANOS3, NAP1L1, NAT1, NAV3, NBEAL2, NBL1, NBPF14, NBPF20, NBPF26, NCAM2, NCDN, NCR3LG1, NCS1, NDNF, NDRG1, NDRG2, NDRG4, NECAB1, NECTIN3, NECTIN4, NEDD9, NEFL, NEFM, NEGR1, NEIL1, NEIL3, NEK2, NEK6, NEK7, NEURL1, NEURL1B, NEUROD4, NEUROD6, NEUROG1, NEUROG2, NEUROG3, NFIA, NFIB, NFIC, NFIX, NGB, NGEF, NGFR, NHLH2, NICOL1, NID2, NIM1K, NKD2, NKX1-2, NKX2-1, NKX6-1, NLRC5, NMU, NNMT, NODAL, NOL4, NOS3, NOTCH2, NOX4, NOX5, NOXA1, NPAP1, NPAS2, NPAS4, NPDC1, NPEPL1, NPIPA1, NPIPA3, NPIPA8, NPIPB11, NPM1, NPM2, NPNT, NPPA, NPR3, NPTX1, NPTXR, NPY, NR1D1, NR2E1, NR3C2, NR4A2, NR6A1, NRAP, NRARP, NRBP2, NRG2, NRG3, NRGN, NRP2, NRXN1, NRXN2, NSG2, NSMF, NT5DC1, NT5DC3, NTN3, NTNG2, NTRK1, NTRK3, NTS, NTSR1, NUAK2, NUDT14, NUP37, NUP62CL, NUTM2F, NWD2, NXPH1, NXPH3, NXPH4, NXT2, NYAP1, NYAP2, NYNRIN, OARD1, OBSCN, OCA2, ODC1, OGDHL, OGFR, OIP5, OLFM2, OLIG2, OLIG3, OMA1, OMG, ONECUT1, ONECUT2, ONECUT3, OPCML, OPN3, OPRK1, OPRL1, OR10A2, OR11A1, OR2A42, OR2AG1, OR2AT4, OR2B11, OR2C3, OR4F17, OR4K13, OR51E2, OR51M1, OR52E4, OR56A4, OR5A2, OR6B1, OR6C75, OR6Y1, OR8A1, OR8D1, ORC1, ORC6, OSBP2, OSBPL5, OSBPL7, OSGIN1, OSTC, OSTN, OTOG, OTP, OTX1, OVCH1, OVGP1, P2RX3, P2RY11, P4HA1, PABIR2, PABPC1, PABPC4L, PACS2, PACSIN1, PAG1, PAIP2, PAK6, PALD1, PALM2AKAP2, PALMD, PANX2, PAPPA, PAQR6, PARM1, PARP14, PARPBP, PATE2, PAX3, PAX5, PAX7, PBX2, PBXIP1, PCBP1, PCBP2, PCCA, PCDH10, PCDH18, PCDHA12, PCDHAC2, PCDHB8, PCDHGA10, PCDHGB4, PCDHGC4, PCDHGC5, PCLAF, PCNA, PCNP, PCOLCE2, PCP2, PCSK1N, PCYT1B, PDCL3, PDE10A, PDE1A, PDE1C, PDE2A, PDE3A, PDE3B, PDE4D, PDE4DIP, PDGFB, PDGFC, PDGFRA, PDGFRB, PDIA2, PDK1, PDK3, PDLIM1, PDPN, PDXK, PDZD2, PDZD4, PEA15, PEAR1, PENK, PER3, PERP, PFKFB3, PFKFB4, PGGHG, PGK1, PHF24, PHOX2B, PHYHIP, PI15, PICK1, PIGN, PIGQ, PIGZ, PIK3AP1, PIK3R2, PIK3R5, PINK1, PITPNM2, PITPNM3, PKD1, PKM, PKP3, PLA2G4A, PLA2G4B, PLAAT4, PLAG1, PLAT, PLCB1, PLCE1, PLCG2, PLCH2, PLD5, PLEC, PLEKHG5, PLIN2, PLK5, PLOD2, PLP1, PLPP3, PLPP4, PLPPR1, PLPPR2, PLPPR4, PLPPR5, PLSCR3, PLSCR4, PLXDC1, PLXNA4, PLXNB3, PLXND1, PMAIP1, PMEL, PMP2, PMP22, PNMA3, PNMA5, PNMA6A, PNMA6F, PNMA8B, PNPLA2, PNRC1, PODXL2, POF1B, POLE2, POLQ, POMC, POPDC1, POTEC, POU2AF1, POU2F2, POU3F2, POU3F4, POU4F1, POU4F2, POU6F1, POU6F2, PPAN-P2RY11, PPARGC1A, PPEF1, PPEF2, PPFIA2, PPFIA3, PPFIBP2, PPIAL4G, PPIL1, PPM1N, PPP1CC, PPP1R16A, PPP1R16B, PPP1R1A, PPP1R1B, PPP1R9B, PPP2R1B, PPP2R2A, PPP2R2B, PPP2R2C, PRDM1, PRDM12, PRDM5, PRDX6, PRELID2, PRELID3A, PRIM2, PRKAR1B, PRKCA, PRKCB, PRKCE, PRKG2, PRLR, PRMT8, PRODH, PROKR1, PROKR2, PROM1, PRPH, PRR11, PRR29, PRR5-ARHGAP8, PRR7, PRRT4, PRSS16, PRSS23, PRSS51, PRSS53, PRTG, PRUNE2, PSD, PSTPIP2, PTAFR, PTCH1, PTCH2, PTER, PTGDS, PTGES3, PTGFRN, PTGR1, PTGS1, PTN, PTP4A1, PTP4A3, PTPN5, PTPRH, PTPRM, PTPRN, PTPRO, PTPRR, PTPRZ1, PTX3, PWWP2B, PWWP3B, PXDC1, RAB15, RAB20, RAB3IL1, RAB43, RAB7B, RAC3, RAG1, RALGPS1, RALYL, RAMP1, RAMP2, RANBP3L, RAP1GAP, RAP1GAP2, RAPGEF1, RAPGEF3, RAPGEFL1, RARG, RARRES2, RASA4, RASA4B, RASD2, RASGEF1A, RASGEF1C, RASGRF1, RASGRP1, RASGRP2, RASL10A, RASL11B, RASSF10, RASSF4, RBFOX1, RBFOX3, RBM7, RBP1, RBPMS2, RCAN1, RCN2, REEP1, REEP2, REEP3, RELL2, RETREG1, RFESD, RFNG, RFPL2, RFTN1, RFX4, RGCC, RGL1, RGL3, RGL4, RGPD5, RGS10, RGS11, RGS19, RGS4, RGS6, RGS7, RGS7BP, RGS8, RHBDL1, RHBDL3, RHCG, RHOD, RHOJ, RHOV, RHPN1, RIN3, RIOK3, RMI1, RMI2, RND2, RNF112, RNF2, RNF207, RNF39, RNPEPL1, ROBO2, RORB, RPA3, RPE65, RPH3A, RPL10A, RPL11, RPL12, RPL17, RPL17-C18orf32, RPL18, RPL18A, RPL21, RPL22L1, RPL23, RPL24, RPL27, RPL28, RPL29, RPL30, RPL32, RPL35, RPL35A, RPL39, RPL3L, RPL41, RPL5, RPL7A, RPL9, RPLP0, RPLP1, RPP25, RPS12, RPS13, RPS14, RPS15A, RPS16, RPS17, RPS18, RPS19, RPS21, RPS23, RPS25, RPS29, RPS3, RPS3A, RPS5, RPS6, RPS7, RPUSD1, RSL24D1, RTN1, RTN4R, RTN4RL1, RUBCN, RUMY1, RUMY3, RUMY4, RUSC2, RYR2, RYR3, S100A1, S100A10, S100A11, S100A13, S100A14, S100A16, S100A2, S100A4, S100A6, S100A9, S100B, S1PR2, SACK1B, SALL3, SALL4, SAMD10, SAMD4A, SAT1, SATB2, SCAMP5, SCARA3, SCARB1, SCARF2, SCG2, SCG5, SCGB3A2, SCGN, SCN1A, SCN2A, SCN2B, SCN3B, SCN4A, SCN4B, SCNN1A, SCNN1D, SCUBE1, SCUBE3, SDC4, SDHAF3, SDR42E1, SEC11A, SEC14L4, SEC14L6, SEC31B, SEC61G, SEL1L3, SELENOM, SELENOO, SELENOP, SEMA4A, SEMA4G, SERHL2, SERINC5, SERPINA1, SERPINA5, SERPINB9, SERPINF1, SERPING1, SERPINI1, SETD9, SEZ6, SEZ6L, SFN, SFR1, SFRP2, SFRP5, SFTPB, SFXN3, SFXN5, SGCD, SGCZ, SGSM1, SGSM2, SGSM3, SH3BP2, SH3BP5, SH3GL2, SH3PXD2A, SH3RF2, SH3RF3, SH3TC1, SHANK2, SHB, SHC3, SHFL, SHH, SHISA2, SHISA3, SHISA4, SHISA7, SHISAL1, SHISAL2A, SHOC1, SHROOM4, SHTN1, SIAH3, SINHCAF, SIPA1L1, SIRPB1, SIX6, SKA1, SKA3, SKAP2, SKIDA1, SKOR1, SLA, SLC12A1, SLC12A5, SLC15A2, SLC16A3, SLC19A1, SLC1A1, SLC1A3, SLC22A17, SLC22A4, SLC22A5, SLC24A2, SLC24A3, SLC25A13, SLC25A21, SLC25A25, SLC25A27, SLC25A29, SLC25A40, SLC26A1, SLC27A1, SLC28A2, SLC29A2, SLC29A3, SLC2A1, SLC2A3, SLC30A10, SLC33A2, SLC34A3, SLC35D2, SLC38A3, SLC38A4, SLC39A8, SLC44A3, SLC45A1, SLC4A10, SLC4A3, SLC4A4, SLC5A2, SLC5A7, SLC6A1, SLC6A11, SLC6A17, SLC6A6, SLC6A7, SLC75A1, SLC8A2, SLC8A3, SLC9A3, SLC9A4, SLC9A5, SLCO1C1, SLCO4A1, SLFN12, SLFN13, SLIT1, SLIT3, SLITRK3, SLITRK4, SLN, SMAD3, SMAD6, SMARCA2, SMARCD3, SMIM10L2A, SMKR1, SMPD1, SMPDL3B, SNAI1, SNAP25, SNAPC4, SNCB, SNCG, SNORC, SNPH, SNRPE, SNRPG, SNTA1, SNX32, SORBS1, SORCS2, SORCS3, SOWAHA, SOWAHB, SOX10, SOX13, SOX14, SOX3, SOX5, SOX8, SP8, SPA17, SPAG4, SPAG6, SPARCL1, SPATA2L, SPC25, SPCS2, SPEG, SPHKAP, SPIRE1, SPMIP4, SPOCD1, SPOCK1, SPOCK2, SPPL2B, SPRN, SPRYD3, SPSB4, SPTAN1, SPTB, SPTBN4, SPTSSA, SPTSSB, SPX, SRCIN1, SRGAP2, SSBP4, SSPN, SSTR2, ST14, ST18, ST3GAL1, ST6GALNAC6, ST8SIA5, STAG3, STC1, STC2, STEAP1, STEAP1B, STEAP4, STK26, STN1, STUM, STX1A, STX1B, SULF1, SULT4A1, SUPT3H, SV2B, SVIP, SYBU, SYDE2, SYN1, SYN2, SYN3, SYNC, SYNDIG1L, SYNGR1, SYNGR3, SYNM, SYNPR, SYT13, SYT16, SYT2, SYT3, SYT5, SYT7, TAC3, TACSTD2, TAF9B, TAFA1, TAFA2, TAFA4, TAFA5, TAL1, TAP1, TAPBPL, TARBP1, TAS1R3, TBC1D10C, TBC1D2, TBC1D30, TBC1D3B, TBC1D3D, TBKBP1, TBR1, TBXA2R, TC2N, TCAP, TCEAL2, TCF15, TCF21, TCF4, TCF7L1, TCF7L2, TDRD7, TEAD2, TECPR1, TEDC1, TEKTIP1, TELO2, TENM1, TERT, TES, TESC, TESK1, TESPA1, TET1, TEX101, TEX15, TEX35, TFAP2C, TFAP2E, TFCP2L1, TFF3, TFPI2, TFRC, TGFA, TGFB3, TGFBR1, TGFBR2, TGFBR3, TGIF2, THBS1, THBS2, THEM4, THNSL2, THRA, THY1, TIE1, TIGD5, TIMP1, TIMP2, TLE2, TLN2, TLR4, TM4SF18, TMC1, TMCC2, TMCC3, TMEM108, TMEM120B, TMEM121, TMEM123, TMEM125, TMEM130, TMEM132A, TMEM132B, TMEM132E, TMEM144, TMEM14C, TMEM151A, TMEM151B, TMEM158, TMEM175, TMEM176A, TMEM176B, TMEM178B, TMEM191B, TMEM200A, TMEM221, TMEM229B, TMEM240, TMEM25, TMEM259, TMEM38B, TMEM59L, TMEM63C, TMEM74, TMEM74B, TMEM97, TMIE, TMOD2, TMPRSS13, TMPRSS15, TMPRSS2, TMPRSS3, TMPRSS4, TMPRSS5, TMT1A, TMTC1, TMX1, TNC, TNFRSF10C, TNFRSF10D, TNFRSF11A, TNFRSF14, TNFRSF1B, TNFRSF25, TNFRSF8, TNFSF14, TNIK, TNK1, TNK2, TNR, TNRC18, TNS2, TNS4, TOMM6, TP53, TP63, TPD52, TPO, TPPP3, TPT1, TRABD2B, TRAF1, TRAPPC3L, TRIL, TRIM17, TRIM22, TRIM29, TRIM3, TRIM38, TRIM46, TRIM47, TRIM59, TRIM7, TRIM71, TRIM74, TRIM9, TRMT10A, TRMT61A, TRMT9B, TRPC5, TRPC6, TRPM3, TRPM6, TRPV4, TSGA10IP, TSLIG3B, TSPAN12, TSPAN19, TSPO, TSPOAP1, TTBK1, TTC22, TTC36, TTC6, TTC9, TTC9B, TTK, TTLL6, TTYH3, TUB, TUBB2A, TUBG2, TUBGCP6, TULP1, TWIST1, TWSG1, TYMP, TYMS, UAP1L1, UBAP1L, UBE2C, UBE2QL1, UCN, UGT2B15, UGT3A1, UGT3A2, UNC5A, USH1C, USP2, USP44, UTRN, UTS2B, UXT, VAMP8, VARS2, VASH1, VCAM1, VEGFB, VEGFC, VIL1, VIM, VIPR2, VPS26A, VPS26B, VPS9D1, VRK2, VRTN, VSIG1, VSNL1, VSTM2L, VSX1, VSX2, VWA3A, VWA3B, VWA5B2, VWF, VXN, WARS1, WBP2NL, WDHD1, WDR72, WDR90, WDR97, WHRN, WNK2, WNT10B, WNT11, WNT4, WNT5A, WSCD2, YAP1, YBX2, YJEFN3, ZACN, ZBTB16, ZBTB18, ZBTB4, ZBTB47, ZBTB7C, ZCCHC18, ZCCHC24, ZDHHC11B, ZDHHC23, ZFHX3, ZFP36L1, ZFPM2, ZFR2, ZGLP1, ZGPAT, ZHX3, ZNF124, ZNF276, ZNF324B, ZNF385A, ZNF446, ZNF449, ZNF512B, ZNF521, ZNF662, ZNF664, ZNF681, ZNF730, ZNF732, ZNF738, ZNF783, ZNF804A, ZNF836, ZNF853, ZNF860, ZNF90, ZNHIT2
